Paper: PMC5062749 (part 5 of 6)
Source: Rummagene, which extracts columns of genes from supplementary tables. Genes are given as human symbols even where the study used another organism, and not in the table's order.

Column: Table3.XLSX-Anterior_Cingulate_Cortex-Ensembl
Genes (1547): A2M, AAGAB, AAMDC, AASDHPPT, ABCB4, ABCB9, ABCC3, ABCC6, ABCD4, ABCE1, ABCF1, ABCG2, ABHD10, ABHD13, ABHD14B, ABI1, ABI2, ABR, ABRAXAS2, ACACB, ACADL, ACAN, ACAT2, ACLY, ACOT7, ACOT8, ACSM1, ACSM3, ACTG1, ACTL6B, ACTL8, ACTR1A, ACTR2, ADAM33, ADAM7, ADAM9, ADGRA2, ADGRB3, ADGRL2, ADH1B, ADH5, ADISSP, ADK, ADNP2, ADO, ADRA1D, ADSL, ADSS2, AFF1, AGA, AGK, AGRN, AHCY, AK5, AK9, AKAP3, AKAP8, AKT3, AKTIP, ALAS1, ALCAM, ALDH3B1, ALDOA, ALG5, ALOX12, AMBRA1, AMDHD2, ANAPC10, ANAPC5, ANK2, ANKH, ANKMY2, ANKRD12, ANKRD16, ANKRD40CL, ANKRD6, ANP32A, ANXA13, ANXA2, ANXA7, ANXA9, AOX1, AP1G1, AP1S1, AP2M1, AP3B2, AP5M1, APEX1, API5, APLP2, APOBEC2, APPL1, ARAP1, ARF4, ARF5, ARFGEF1, ARFGEF3, ARFIP2, ARHGAP33, ARHGDIG, ARHGEF1, ARHGEF15, ARID4A, ARIH1, ARL1, ARL8B, ARMC8, ARPC1A, ARPP21, ASB4, ASCL3, ASGR2, ATF2, ATG101, ATG12, ATG13, ATG5, ATL2, ATMIN, ATN1, ATOSB, ATOX1, ATP2A1, ATP2A3, ATP5F1A, ATP5MC1, ATP6V0A1, ATP6V0B, ATP6V0C, ATP6V0D1, ATP6V1A, ATP6V1B2, ATP6V1C1, ATP6V1E1, ATP6V1G2, ATXN7L3B, AZIN1, B2M, B3GALNT1, B3GALT1, B4GALT1, B4GALT6, BABAM1, BABAM2, BBS5, BCAM, BCAP29, BCKDHA, BCKDK, BCL2L1, BCLAF1, BCLAF1P2, BECN1, BHLHE40, BICD2, BIRC5, BLK, BLTP1, BLTP3B, BMP1, BMP7, BMPR2, BNIP3, BPNT2, BST2, BTF3L4, BTN3A1, BTN3A2, BUB3, BZW1, C11orf16, C11orf21, C1QBP, C1orf21, C1orf216, C4orf33, C5orf22, C7, C8B, C8orf33, C9, CAB39, CACFD1, CACNA1I, CACNB2, CALB2, CALY, CAMK1G, CAMK2D, CAMKK2, CAMSAP1, CAMSAP2, CANX, CAP2, CAPN9, CAPRIN1, CAPZA2, CAPZB, CARD14, CARS1, CASD1, CASP10, CASR, CAV1, CAVIN3, CBLN3, CCDC25, CCDC28A, CCDC28B, CCDC32, CCDC97, CCL16, CCL17, CCL18, CCN3, CCND2, CCNG2, CCNH, CCNJ, CCNT2, CCR4, CCR7, CCSER2, CCT2, CCT5, CD164, CD200, CD207, CD24, CD248, CD33, CD34, CD40, CD48, CD59, CD6, CDA, CDC14A, CDC25A, CDC27, CDC37L1, CDC40, CDC50A, CDC5L, CDH10, CDH15, CDHR5, CDK17, CDK5, CDK7, CDK8, CDKN2A, CDKN2D, CDR2, CDV3, CEACAM6, CEACAM7, CELSR3, CENPX, CEP170, CEP55, CEP57, CEP68, CERS6, CETP, CFAP20, CFB, CHCHD2, CHCHD7, CHDH, CHMP1B, CHN1, CIAO2B, CIDEB, CIMIP6, CKAP5, CLASP2, CLCA1, CLCN3, CLCN7, CLDN18, CLDN4, CLDN8, CLINT1, CLPP, CLPTM1, CLTC, CMA1, CMAS, CMKLR1, CNBP, CNGB3, CNIH4, CNMD, CNOT7, CNOT8, CNST, CNTN1, CNTNAP2, COA1, COL11A2, COL1A1, COL6A1, COL8A2, COLEC10, COMMD10, COMMD9, COPS2, COPS8, COQ10B, COQ8B, CORO1C, COX6A1, COX6C, COX8A, CPB1, CPSF2, CREB1, CREM, CRHBP, CRHR2, CRIP2, CSF1, CSH1, CSHL1, CSNK1A1, CSNK1D, CSNK2A1, CSPG4, CST7, CSTF2T, CTDSPL2, CTF1, CUEDC2, CUL2, CUL3, CUTC, CXADR, CYB5B, CYC1, CYP21A2, CYP2C18, CYP2C9, CYP3A4, CYP3A7, CYP4F2, CYRIA, CYSRT1, CYTL1, DAGLB, DAPK2, DAZAP2, DCHS1, DCK, DCTD, DCTN4, DCTPP1, DCUN1D4, DDA1, DDOST, DDT, DDX10, DDX11, DDX42, DEFA4, DENND1C, DENND2D, DENND5B, DERL1, DGUOK, DHCR24, DHPS, DHRS11, DHRS7B, DHX15, DLAT, DLD, DLEC1, DLG1, DLGAP1, DMWD, DNAJA1, DNAJA3, DNAJB9, DNAJC10, DNAJC12, DNAJC18, DNAJC6, DNAJC7, DNM3, DOCK6, DOK1, DPP3, DPP8, DPY19L1, DPYSL4, DR1, DRD3, DUSP3, DVL2, DYNC2LI1, DYRK2, EAPP, EBF1, EBLN2, EDDM3B, EDEM3, EEF1E1, EFCC1, EFEMP2, EFR3A, EHD1, EIF1, EIF2B3, EIF2S1, EIF3I, EIF3J, EIF4E3, EIF4G3, EIF5A, EIF5AL1, EIPR1, ELMO1, ELMO2, ELOVL4, ELP5, EMB, EMC1, EMC3, EML1, ENC1, ENO1, ENPP4, ENSA, ENY2, EPAS1, EPB42, EPCIP, EPHX3, EPPIN, EPS8L1, EPX, ERBB4, ERC2, ERGIC1, ERI3, ERO1A, ESR1, ESR2, ETF1, EXOSC4, EXOSC5, EXTL2, F5, FAM107A, FAM114A1, FAM13A, FAM162A, FAM168B, FAM32A, FAM76B, FANCA, FARSA, FASLG, FASTK, FBXL15, FBXO21, FBXO28, FBXO3, FBXO34, FBXW11, FBXW2, FCAR, FCGBP, FDFT1, FDPS, FEN1, FEV, FGF1, FGF12, FGF14, FGF18, FGF23, FGF5, FJX1, FKBP10, FKBP11, FLCN, FLNB, FLOT1, FMO2, FOXC2, FOXD2, FOXI1, FOXJ3, FRMD3, FSD1L, FUCA1, FXR1, FXYD2, FXYD5, FYCO1, FYTTD1, FZD9, G2E3, G3BP2, GABARAPL2, GABRA5, GABRB3, GABRD, GAD1, GADD45GIP1, GALNT1, GALNT2, GAPDH, GATB, GATD3, GCLC, GDAP1, GDF15, GDI2, GEMIN2, GET3, GFI1, GFM2, GFPT1, GGT5, GH1, GH2, GHITM, GIN1, GJA4, GJB3, GLB1, GLO1, GLOD4, GLP1R, GLS, GLYAT, GMFB, GMPR2, GNAQ, GNB5, GNGT2, GOLGA5, GOLT1B, GORASP2, GP1BA, GPAA1, GPHN, GPNMB, GPR153, GPR22, GPR3, GPS1, GPS2, GPX4, GRIA1, GRIK1, GRIN2A, GRIN2B, GRPEL1, GSPT1, GTF2B, GTF2F1, GTF2H1, GTF2H5, GTF3C3, GTPBP4, GTSE1, GUCY1B1, GULP1, GYPC, GZMA, HACD3, HAND2, HBB, HBS1L, HCRTR2, HGD, HHIPL2, HIC2, HIGD1B, HIGD2A, HIKESHI, HKDC1, HLA-A, HLA-C, HLA-F, HMCES, HMG20B, HMGCR, HMGCS1, HMGN4, HMOX2, HNRNPA3, HNRNPC, HOXA11, HOXB8, HPCAL1, HRG, HS2ST1, HSD11B2, HSD17B14, HSF2, HSP90AB1, HSPA13, HSPA14, HSPA4, HSPA4L, HSPD1, HTD2, HTN3, HTR4, HTRA2, HYAL4, HYCC1, ICA1L, ICAM4, IDH3A, IDH3B, IDI1, IFI27, IFITM1, IFNA10, IFNA14, IFNA16, IFNA17, IFNA2, IFNA4, IFNA5, IFNA7, IFNG, IL15, IL1RN, IL20RB, IL22RA1, IL36A, IL9, ILF2, ILRUN, IMP3, IMP4, IMPA1, INPP4A, INPP5A, INSIG1, INSIG2, IQGAP1, ISCA1, ITGA10, ITGA7, ITGB4, ITIH5, ITPA, ITPR3, IVL, JAKMIP2, JMJD1C, JPT1, KBTBD2, KBTBD4, KCNAB1, KCNH6, KCNIP2, KCNJ3, KCNJ5, KCNJ8, KCNMB1, KCNMB3, KCTD16, KDELR2, KERA, KHNYN, KIAA0586, KIAA1549L, KIF20A, KIF2A, KIF3C, KIFAP3, KIR3DL1, KISS1, KLF9, KLHL7, KLK10, KLK13, KLK14, KLK2, KMT2B, KPNA1, KPNA3, KPNA5, KPNB1, KRT12, KRT35, KRT5, KRTAP1-1, KRTAP1-3, KSR1, L3MBTL1, LAMA3, LAMB2, LAMC2, LANCL1, LANCL2, LAP3, LCAT, LCMT1, LDHA, LDHB, LECT2, LEF1, LEPROTL1, LETMD1, LGALS8, LHX6, LIAS, LIMS2, LMBR1, LMBRD1, LMBRD2, LMNA, LMO4, LOC102724023, LORICRIN, LOX, LPO, LRP10, LRP12, LRP5, LRP8, LRRC7, LRRC8B, LSM12, LSM4, LSM7, LTBP2, LTK, LY6G5C, LYPLA1, LYRM1, MACO1, MACROH2A1, MAD2L1BP, MAGI1, MAK16, MAN1A1, MAN1A2, MAP1LC3B, MAP2K1, MAP2K4, MAP2K7, MAP3K20, MAP4, MAP4K1, MAPK1, MAPK10, MAPK6, MAPK9, MARCHF5, MARCHF6, MARCHF7, MARCKS, MASP1, MAST4, MAT2B, MBNL2, MC1R, MC2R, MCAT, MCTP1, MDH1, MEAF6, MEAK7, MED13L, MED21, MED6, MED7, MED8, MEF2A, MEF2C, METTL13, MFAP4, MFF, MFN1, MFN2, MFNG, MFSD12, MGST2, MIER2, MIER3, MIF, MINDY3, MKI67, MKRN1, MKS1, MLH1, MLLT11, MMP19, MMP25, MMP26, MMP7, MOB4, MPHOSPH9, MPI, MPO, MPZ, MRPL13, MRPL17, MRPL35, MRPL39, MRPL44, MRPL46, MRPL49, MRPS10, MRPS11, MRPS17, MRPS2, MRPS27, MRPS30, MRPS34, MRPS35, MRPS7, MRS2, MS4A12, MS4A2, MSH2, MSMO1, MSR1, MSRB3, MTCH2, MTDH, MTMR2, MTMR4, MUC1, MUC16, MUC3A, MUC4, MUTYH, MVK, MVP, MYB, MYH14, MYH15, MYH2, MYO16, MYO7A, MYOM1, MYSM1, N4BP2L1, NAA50, NAALADL1, NAGK, NAMPT, NAPG, NAV3, NBN, NCK1, NCOA1, NCOR1, NCOR2, NDFIP2, NDN, NDRG3, NDUFA2, NDUFAF4, NDUFB6, NDUFS3, NECAP1, NECTIN3, NEDD8, NEGR1, NEK8, NFATC1, NFKB2, NFYB, NFYC, NHSL1, NID1, NIPSNAP1, NIPSNAP2, NKX3-1, NLGN1, NNAT, NNT, NOAZFP, NOLC1, NOMO3, NOP10, NOP16, NOTCH3, NOVA1, NPIPA1, NPIPA2, NPIPA3, NPIPA5, NPIPA7, NPIPA8, NPIPA9, NPR3, NPTN, NQO1, NR0B2, NR5A2, NRBP1, NRIP1, NSF, NSG1, NSG2, NTF3, NTRK3, NUDT21, NUDT4, NUDT4B, NUP210, NUP50, NUP58, OAS3, OASL, OAZ1, OAZ2, OLAH, OPA1, OPCML, OPN1SW, OR3A1, OR7C1, ORC1, ORC4, ORC5, OSBP, OSTM1, OTUB1, OXR1, P2RY2, P4HB, PADI4, PAFAH1B1, PAFAH1B3, PANK3, PANX1, PAPPA, PAPSS2, PARD3, PARP12, PASK, PATL1, PATZ1, PAX3, PAX8, PBX1, PBXIP1, PCCB, PCDHA9, PCDHB12, PCLAF, PCMT1, PDCD6, PDE4B, PDGFRB, PDHB, PDIA6, PDK2, PDS5A, PDS5B, PDZK1IP1, PEF1, PELO, PENK, PEX11B, PEX14, PEX19, PEX2, PEX3, PEX5, PFDN2, PGF, PGM2L1, PGR, PIAS1, PIAS2, PID1, PIH1D1, PIK3CA, PIK3CB, PIK3CD, PIK3R1, PIN1, PISD, PITHD1, PIWIL2, PJA2, PKIA, PKLR, PLA2G5, PLAA, PLAAT1, PLCB1, PLCD1, PLCL2, PLD3, PLK2, PLOD1, PLPPR4, PMM1, PMPCA, PNLIP, PNMA8A, PNO1, PODNL1, POFUT2, POLB, POLE3, POLQ, POLR2C, POLR2E, POLR2G, PON1, POP7, POPDC2, POU2F2, POU3F1, POU5F1, POU5F1B, PPIF, PPIL2, PPIP5K1, PPM1A, PPM1E, PPP1CA, PPP1R2B, PPP2CA, PPP2R2A, PPP2R5C, PPP2R5E, PPP3CB, PPP3R1, PPP6C, PRDX3, PREPL, PRKACB, PRKAG2, PRKAR1A, PRKCB, PRKD2, PRKDC, PRMT2, PRMT2IP, PRMT5, PRNP, PROP1, PRP4K, PRPF18, PRR16, PSD3, PSG5, PSG6, PSG9, PSIP1, PSMB1, PSMB3, PSMB4, PSMB5, PSMB6, PSMC3, PSMC3IP, PSMC6, PSMD11, PSMD8, PSPC1, PSTPIP1, PTAFR, PTGES, PTGES3, PTH, PTP4A1, PTPN11, PTPN4, PTPRD, PTPRH, PTPRR, PUF60, PUM1, PXDN, RAB11FIP2, RAB14, RAB21, RAB22A, RAB28, RAB3B, RAB3GAP1, RAB5A, RAB6A, RAB6B, RABAC1, RABEP1, RABIF, RAD1, RAD21, RAD51C, RAD54L, RAE1, RAMP2, RANBP2, RANBP9, RANGAP1, RAP1GDS1, RASA1, RBBP4, RBFOX2, RBM11, RBM12, RBM18, RBM22, RBM23, RBM25, RBPMS, RCOR3, REEP1, REEP5, REXO2, RFC3, RFX1, RGPD1, RGPD2, RGPD3, RGPD4, RGPD5, RGPD6, RGPD8, RGS1, RGS3, RGS4, RGS7, RHAG, RHO, RHOA, RHOT1, RICTOR, RIOK3, RIOX2, RIT2, RMND1, RNASE2, RNASE3, RNASEH1, RNASET2, RND3, RNF103, RNF14, RNF146, RNF186, RNF19B, RNF34, RNF38, RNF41, RNMT, ROBO3, ROR1, RPA2, RPA3, RPP14, RPRD1A, RPS6KC1, RRM1, RRN3, RRP15, RSBN1, RTEL1, RTN3, RWDD2A, S100A14, SACS, SAE1, SARDH, SARS1, SCAF8, SCAMP1, SCAND1, SCG2, SCMH1, SCNN1B, SCRIB, SDHAF1, SDHB, SDHC, SEC13, SEC23A, SEC23IP, SEC24B, SEH1L, SELENOT, SELENOW, SEMA3G, SEPHS2, SEPSECS, SEPTIN11, SERINC3, SERPINF1, SERPINF2, SESN3, SETX, SF3A3, SF3B5, SFTPB, SGCA, SGPP1, SH2D3A, SHOC2, SIAH1, SIGLEC7, SIM2, SKAP2, SKIC3, SKP1, SLAIN2, SLBP, SLC1A1, SLC1A7, SLC22A2, SLC22A6, SLC25A11, SLC25A27, SLC25A3, SLC25A32, SLC25A36, SLC25A46, SLC26A3, SLC2A13, SLC2A4RG, SLC34A1, SLC35B1, SLC39A6, SLC39A8, SLC44A5, SLC4A8, SLC6A15, SLC6A2, SLC7A5, SLK, SMAD2, SMAD6, SMAP1, SMARCA2, SMIM7, SMO, SMTN, SMYD3, SNAI1, SNAP25, SNAPC3, SNCA, SNED1, SNRPB, SNUPN, SNW1, SNX10, SNX17, SNX2, SNX4, SOCS5, SOD1, SORBS3, SOX13, SOX17, SP140, SPAG11A, SPAG11B, SPATA7, SPG21, SPINK5, SPINT2, SPIRE1, SPN, SPRED1, SPTBN1, SPTLC1, SQLE, SRCAP, SRD5A1, SRP72, SRPK2, SRRM2, SRSF10, SRSF3, SRSF7, SS18L2, SSBP2, SSH3, SSR2, SST, SSX2IP, ST3GAL4, ST3GAL5, ST6GALNAC2, ST6GALNAC5, STAG3, STAU2, STIP1, STMN1, STOML2, STX4, STXBP5, STYK1, STYXL1, SUCLG1, SULT1B1, SULT1C2, SULT2A1, SUPT16H, SUPT4H1, SUSD4, SYCP1, SYDE1, SYMPK, SYN2, SYNJ1, SYNPO, TAB1, TACR1, TACSTD2, TAF7, TAF9, TAGLN3, TAS2R9, TASP1, TBC1D9, TBCB, TBCC, TBL1XR1, TBX1, TBX2, TBX21, TBX5, TCAIM, TCERG1, TCF3, TCF7, TCHH, TCIRG1, TENT5C, TES, TFAP2A, TFEB, TFPI2, TGFBR2, TGIF2, THAP10, TIA1, TIAM1, TIE1, TIMELESS, TIMM10, TIMM10B, TIMM17A, TLK2, TM2D1, TM6SF1, TMCO1, TMED2, TMED3, TMED5, TMEM135, TMEM14A, TMEM160, TMEM161B, TMEM177, TMEM208, TMEM230, TMEM258, TMEM267, TMEM41B, TMEM63A, TMEM70, TMEM74, TMEM87B, TMEM9B, TMPRSS4, TMSB10, TNFAIP2, TNFRSF10B, TNFRSF11B, TNFRSF18, TNFRSF21, TNFRSF25, TNFSF11, TNFSF15, TNIP2, TNK1, TNKS, TNS1, TOMM20, TOMM22, TOMM70, TOP2A, TOP2B, TOPBP1, TOR1A, TOX3, TOX4, TP53, TP63, TPD52, TPI1, TPPP2, TPSAB1, TPSB2, TRA2B, TRADD, TRAPPC3, TRAPPC4, TRHDE, TRIB2, TRIM15, TRIM2, TRIM23, TRIM32, TRIM37, TRIM62, TRIOBP, TRMT112, TROAP, TRPC1, TRPV3, TRUB1, TSKU, TSN, TSNAX, TSPYL4, TTBK1, TTC19, TTC22, TTC33, TTLL5, TTPAL, TUBA1A, TUBA1B, TUBA1C, TUBB, TUBB2A, TUBB3, TUBG1, TUBG2, TUBGCP3, TUSC2, TUSC3, TXNIP, TXNRD1, UACA, UBA5, UBALD1, UBE2D4, UBE2I, UBE2K, UBE2L3, UBE2M, UBE2N, UBE2S, UBE4B, UBL3, UBXN2B, UBXN4, UCHL1, UCHL5, UFD1, UFM1, UHMK1, ULK2, UNC80, UNC93A, UPK1B, UQCRFS1, USF2, USH1C, USP10, USP14, USP15, USP25, USP32, USP46, USP7, UTP18, VAMP4, VAPA, VAT1, VDAC1, VIPR2, VNN2, VPS28, VSNL1, VWA1, VXN, WAPL, WARS1, WBP4, WDFY1, WDFY3, WDR26, WDR48, WFDC6, WHRN, WIZ, WNT6, WTAP, WTIP, XPNPEP1, XRCC5, XRCC6, YAF2, YIPF5, YPEL5, YTHDC2, YWHAH, YWHAZ, ZBP1, ZBTB40, ZBTB47, ZBTB7B, ZC3H10, ZCCHC24, ZCCHC3, ZDHHC13, ZDHHC17, ZDHHC21, ZDHHC4, ZFAND1, ZFAND5, ZFP28, ZFR, ZMAT3, ZMIZ2, ZMYM4, ZMYND11, ZNF3, ZNF43, ZNF446, ZNF500, ZNF541, ZNF609, ZNF639, ZNF692, ZNF706, ZNF710, ZNF77, ZNHIT3, ZNRD2, ZSWIM8

Column: Table3.XLSX-Anterior_Cingulate_Cortex-Symbol
Genes (1531): A2M, AAGAB, AAMDC, AASDHPPT, ABCB4, ABCB9, ABCC3, ABCC6, ABCD4, ABCE1, ABCF1, ABCG2, ABHD10, ABHD13, ABHD14B, ABI1, ABI2, ABR, ABRAXAS2, ACACB, ACADL, ACAN, ACAT2, ACLY, ACOT7, ACOT8, ACSM1, ACSM3, ACTG1, ACTL6B, ACTL8, ACTR1A, ACTR2, ADAM33, ADAM7, ADAM9, ADGRA2, ADGRB3, ADGRL2, ADH1B, ADH5, ADISSP, ADK, ADNP2, ADO, ADRA1D, ADSL, ADSS2, AFF1, AGA, AGK, AGRN, AHCY, AK5, AK9, AKAP3, AKAP8, AKT3, AKTIP, ALAS1, ALCAM, ALDH3B1, ALDOA, ALG5, ALOX12, AMBRA1, AMDHD2, ANAPC10, ANAPC5, ANK2, ANKH, ANKMY2, ANKRD12, ANKRD16, ANKRD40CL, ANKRD6, ANP32A, ANXA13, ANXA2, ANXA7, ANXA9, AOX1, AP1G1, AP1S1, AP2M1, AP3B2, AP5M1, APEX1, API5, APLP2, APOBEC2, APPL1, ARAP1, ARF4, ARF5, ARFGEF1, ARFGEF3, ARFIP2, ARHGAP33, ARHGDIG, ARHGEF1, ARHGEF15, ARID4A, ARIH1, ARL1, ARL8B, ARMC8, ARPC1A, ARPP21, ASB4, ASCL3, ASGR2, ATF2, ATG101, ATG12, ATG13, ATG5, ATL2, ATMIN, ATN1, ATOSB, ATOX1, ATP2A1, ATP2A3, ATP5F1A, ATP5MC1, ATP6V0A1, ATP6V0B, ATP6V0C, ATP6V0D1, ATP6V1A, ATP6V1B2, ATP6V1C1, ATP6V1E1, ATP6V1G2, ATXN7L3B, AZIN1, B2M, B3GALNT1, B3GALT1, B4GALT1, B4GALT6, BABAM1, BABAM2, BBS5, BCAM, BCAP29, BCKDHA, BCKDK, BCL2L1, BCLAF1, BCLAF1P2, BECN1, BHLHE40, BICD2, BIRC5, BLK, BLTP1, BLTP3B, BMP1, BMP7, BMPR2, BNIP3, BPNT2, BST2, BTF3L4, BTN3A1, BTN3A2, BUB3, BZW1, C11orf16, C11orf21, C1QBP, C1orf21, C1orf216, C4orf33, C5orf22, C7, C8B, C8orf33, C9, CAB39, CACFD1, CACNA1I, CACNB2, CALB2, CALY, CAMK1G, CAMK2D, CAMKK2, CAMSAP1, CAMSAP2, CANX, CAP2, CAPN9, CAPRIN1, CAPZA2, CAPZB, CARD14, CARS1, CASD1, CASP10, CASR, CAV1, CAVIN3, CBLN3, CCDC25, CCDC28A, CCDC28B, CCDC32, CCDC97, CCL16, CCL17, CCL18, CCND2, CCNG2, CCNH, CCNJ, CCNT2, CCR4, CCR7, CCSER2, CCT2, CCT5, CD164, CD200, CD207, CD24, CD248, CD33, CD34, CD40, CD48, CD59, CD6, CDA, CDC14A, CDC25A, CDC27, CDC37L1, CDC40, CDC50A, CDC5L, CDH10, CDH15, CDHR5, CDK17, CDK5, CDK7, CDK8, CDKN2A, CDKN2D, CDR2, CDV3, CEACAM6, CEACAM7, CELSR3, CEP170, CEP55, CEP57, CEP68, CERS6, CETP, CFAP20, CFB, CHCHD2, CHCHD7, CHDH, CHMP1B, CHN1, CIAO2B, CIDEB, CIMIP6, CKAP5, CLASP2, CLCA1, CLCN3, CLCN7, CLDN18, CLDN4, CLDN8, CLINT1, CLPP, CLPTM1, CLTC, CMA1, CMAS, CMKLR1, CNBP, CNGB3, CNIH4, CNMD, CNOT7, CNOT8, CNST, CNTN1, CNTNAP2, COA1, COL11A2, COL1A1, COL6A1, COL8A2, COLEC10, COMMD10, COMMD9, COPS2, COPS8, COQ10B, COQ8B, CORO1C, COX6A1, COX6C, COX8A, CPB1, CPSF2, CREB1, CREM, CRHBP, CRHR2, CRIP2, CSF1, CSH1, CSHL1, CSNK1A1, CSNK1D, CSNK2A1, CSPG4, CST7, CSTF2T, CTDSPL2, CTF1, CUEDC2, CUL2, CUL3, CUTC, CXADR, CYB5B, CYC1, CYP21A2, CYP2C18, CYP2C9, CYP3A4, CYP3A7, CYP4F2, CYRIA, CYSRT1, CYTL1, DAGLB, DAPK2, DAZAP2, DCHS1, DCK, DCTD, DCTN4, DCTPP1, DCUN1D4, DDA1, DDOST, DDT, DDX10, DDX11, DDX42, DEFA4, DENND1C, DENND2D, DENND5B, DERL1, DGUOK, DHCR24, DHPS, DHRS11, DHRS7B, DHX15, DLAT, DLD, DLEC1, DLG1, DLGAP1, DMWD, DNAJA1, DNAJA3, DNAJB9, DNAJC10, DNAJC12, DNAJC18, DNAJC6, DNAJC7, DNM3, DOCK6, DOK1, DPP3, DPP8, DPY19L1, DPYSL4, DR1, DRD3, DUSP3, DVL2, DYNC2LI1, DYRK2, EAPP, EBF1, EBLN2, EDDM3B, EDEM3, EEF1E1, EFCC1, EFEMP2, EFR3A, EHD1, EIF1, EIF2B3, EIF2S1, EIF3I, EIF3J, EIF4E3, EIF4G3, EIF5A, EIF5AL1, EIPR1, ELMO1, ELMO2, ELOVL4, ELP5, EMB, EMC1, EMC3, EML1, ENC1, ENO1, ENPP4, ENSA, ENY2, EPAS1, EPB42, EPCIP, EPHX3, EPPIN, EPS8L1, EPX, ERBB4, ERC2, ERGIC1, ERI3, ERO1A, ESR1, ESR2, ETF1, EXOSC4, EXOSC5, EXTL2, F5, FAM107A, FAM114A1, FAM13A, FAM162A, FAM168B, FAM32A, FAM76B, FANCA, FARSA, FASLG, FASTK, FBXL15, FBXO21, FBXO28, FBXO3, FBXO34, FBXW11, FBXW2, FCAR, FCGBP, FDFT1, FDPS, FEN1, FEV, FGF1, FGF12, FGF14, FGF18, FGF23, FGF5, FJX1, FKBP10, FKBP11, FLCN, FLNB, FLOT1, FMO2, FOXC2, FOXD2, FOXI1, FOXJ3, FRMD3, FSD1L, FUCA1, FXR1, FXYD2, FXYD5, FYCO1, FYTTD1, FZD9, G2E3, G3BP2, GABARAPL2, GABRA5, GABRB3, GABRD, GAD1, GADD45GIP1, GALNT1, GALNT2, GAPDH, GATB, GATD3, GCLC, GDAP1, GDF15, GDI2, GEMIN2, GET3, GFI1, GFM2, GFPT1, GGT5, GH1, GH2, GHITM, GIN1, GJA4, GJB3, GLB1, GLO1, GLOD4, GLP1R, GLS, GLYAT, GMFB, GMPR2, GNAQ, GNB5, GNGT2, GOLGA5, GOLT1B, GORASP2, GP1BA, GPAA1, GPHN, GPNMB, GPR153, GPR22, GPR3, GPS1, GPS2, GPX4, GRIA1, GRIK1, GRIN2A, GRIN2B, GRPEL1, GSPT1, GTF2B, GTF2F1, GTF2H1, GTF2H5, GTF3C3, GTPBP4, GTSE1, GUCY1B1, GULP1, GYPC, GZMA, HACD3, HAND2, HBB, HBS1L, HCRTR2, HGD, HHIPL2, HIC2, HIGD1B, HIGD2A, HIKESHI, HKDC1, HLA-A, HLA-C, HLA-F, HMCES, HMG20B, HMGCR, HMGCS1, HMGN4, HMOX2, HNRNPA3, HNRNPC, HOXA11, HOXB8, HPCAL1, HRG, HS2ST1, HSD11B2, HSD17B14, HSF2, HSP90AB1, HSPA13, HSPA14, HSPA4, HSPA4L, HSPD1, HTN3, HTR4, HTRA2, HYAL4, HYCC1, ICA1L, ICAM4, IDH3A, IDH3B, IDI1, IFI27, IFITM1, IFNA10, IFNA14, IFNA16, IFNA17, IFNA2, IFNA4, IFNA5, IFNA7, IFNG, IL15, IL1RN, IL20RB, IL22RA1, IL36A, IL9, ILF2, ILRUN, IMP3, IMP4, IMPA1, INPP4A, INPP5A, INSIG1, INSIG2, IQGAP1, ISCA1, ITGA10, ITGA7, ITGB4, ITIH5, ITPA, ITPR3, IVL, JAKMIP2, JMJD1C, JPT1, KBTBD2, KBTBD4, KCNAB1, KCNH6, KCNIP2, KCNJ3, KCNJ5, KCNJ8, KCNMB1, KCNMB3, KCTD16, KDELR2, KERA, KHNYN, KIAA0586, KIAA1549L, KIF20A, KIF2A, KIF3C, KIFAP3, KIR3DL1, KISS1, KLF9, KLHL7, KLK10, KLK13, KLK14, KLK2, KMT2B, KPNA1, KPNA3, KPNA5, KPNB1, KRT12, KRT35, KRT5, KRTAP1-1, KRTAP1-3, KSR1, L3MBTL1, LAMA3, LAMB2, LAMC2, LANCL1, LANCL2, LAP3, LCAT, LCMT1, LDHA, LDHB, LECT2, LEF1, LEPROTL1, LETMD1, LGALS8, LHX6, LIAS, LIMS2, LMBR1, LMBRD1, LMBRD2, LMNA, LMO4, LOX, LPO, LRP10, LRP12, LRP5, LRP8, LRRC7, LRRC8B, LSM12, LSM4, LSM7, LTBP2, LTK, LY6G5C, LYPLA1, LYRM1, MACO1, MACROH2A1, MAD2L1BP, MAGI1, MAK16, MAN1A1, MAN1A2, MAP1LC3B, MAP2K1, MAP2K4, MAP2K7, MAP4, MAP4K1, MAPK1, MAPK10, MAPK6, MAPK9, MARCKS, MASP1, MAST4, MAT2B, MBNL2, MC1R, MC2R, MCAT, MCTP1, MDH1, MEAF6, MEAK7, MED13L, MED21, MED6, MED7, MED8, MEF2A, MEF2C, METTL13, MFAP4, MFF, MFN1, MFN2, MFNG, MFSD12, MGST2, MIER2, MIER3, MIF, MINDY3, MKI67, MKRN1, MKS1, MLH1, MLLT11, MMP19, MMP25, MMP26, MMP7, MOB4, MPHOSPH9, MPI, MPO, MPZ, MRPL13, MRPL17, MRPL35, MRPL39, MRPL44, MRPL46, MRPL49, MRPS10, MRPS11, MRPS17, MRPS2, MRPS27, MRPS30, MRPS34, MRPS35, MRPS7, MRS2, MS4A12, MS4A2, MSH2, MSMO1, MSR1, MSRB3, MTCH2, MTDH, MTMR2, MTMR4, MUC1, MUC16, MUC3A, MUC4, MUTYH, MVK, MVP, MYB, MYH14, MYH15, MYH2, MYO16, MYO7A, MYOM1, MYSM1, N4BP2L1, NAA50, NAALADL1, NAGK, NAMPT, NAPG, NAV3, NBN, NCK1, NCOA1, NCOR1, NCOR2, NDFIP2, NDN, NDRG3, NDUFA2, NDUFAF4, NDUFB6, NDUFS3, NECAP1, NECTIN3, NEDD8, NEGR1, NEK8, NFATC1, NFKB2, NFYB, NFYC, NHSL1, NID1, NIPSNAP1, NIPSNAP2, NKX3-1, NLGN1, NNAT, NNT, NOAZFP, NOLC1, NOMO3, NOP10, NOP16, NOTCH3, NOVA1, NPIPA1, NPIPA2, NPIPA3, NPIPA5, NPIPA7, NPIPA8, NPR3, NPTN, NQO1, NR0B2, NR5A2, NRBP1, NRIP1, NSF, NTF3, NTRK3, NUDT21, NUDT4, NUDT4B, NUP210, NUP50, NUP58, OAS3, OASL, OAZ1, OAZ2, OLAH, OPA1, OPCML, OPN1SW, OR3A1, OR7C1, ORC1, ORC4, ORC5, OSBP, OSTM1, OTUB1, OXR1, P2RY2, P4HB, PADI4, PAFAH1B1, PAFAH1B3, PANK3, PANX1, PAPPA, PAPSS2, PARD3, PARP12, PASK, PATL1, PATZ1, PAX3, PAX8, PBX1, PBXIP1, PCCB, PCDHA9, PCDHB12, PCLAF, PCMT1, PDCD6, PDE4B, PDGFRB, PDHB, PDIA6, PDK2, PDS5A, PDS5B, PDZK1IP1, PEF1, PELO, PENK, PEX11B, PEX14, PEX19, PEX2, PEX3, PEX5, PFDN2, PGF, PGM2L1, PGR, PIAS1, PIAS2, PID1, PIH1D1, PIK3CA, PIK3CB, PIK3CD, PIK3R1, PIN1, PISD, PITHD1, PIWIL2, PJA2, PKIA, PKLR, PLA2G5, PLAA, PLAAT1, PLCB1, PLCD1, PLCL2, PLD3, PLK2, PLOD1, PMM1, PMPCA, PNLIP, PNMA8A, PNO1, PODNL1, POFUT2, POLB, POLE3, POLQ, POLR2C, POLR2E, POLR2G, PON1, POP7, POPDC2, POU2F2, POU3F1, POU5F1, POU5F1B, PPIF, PPIL2, PPIP5K1, PPM1A, PPM1E, PPP1CA, PPP1R2B, PPP2CA, PPP2R2A, PPP2R5C, PPP2R5E, PPP3CB, PPP3R1, PPP6C, PRDX3, PREPL, PRKACB, PRKAG2, PRKAR1A, PRKCB, PRKD2, PRKDC, PRMT2, PRMT2IP, PRMT5, PRNP, PROP1, PRP4K, PRPF18, PRR16, PSD3, PSG5, PSG6, PSG9, PSIP1, PSMB1, PSMB3, PSMB4, PSMB5, PSMB6, PSMC3, PSMC3IP, PSMC6, PSMD11, PSMD8, PSPC1, PSTPIP1, PTAFR, PTGES, PTGES3, PTH, PTP4A1, PTPN11, PTPN4, PTPRD, PTPRH, PTPRR, PUF60, PUM1, PXDN, RAB11FIP2, RAB14, RAB21, RAB22A, RAB28, RAB3B, RAB3GAP1, RAB5A, RAB6A, RAB6B, RABAC1, RABEP1, RABIF, RAD1, RAD21, RAD51C, RAD54L, RAE1, RAMP2, RANBP2, RANBP9, RANGAP1, RAP1GDS1, RASA1, RBBP4, RBFOX2, RBM11, RBM12, RBM18, RBM22, RBM23, RBM25, RBPMS, RCOR3, REEP1, REEP5, REXO2, RFC3, RFX1, RGPD1, RGPD2, RGPD3, RGPD4, RGPD5, RGPD6, RGPD8, RGS1, RGS3, RGS4, RGS7, RHAG, RHO, RHOA, RHOT1, RICTOR, RIOK3, RIOX2, RIT2, RMND1, RNASE2, RNASE3, RNASEH1, RNASET2, RND3, RNF103, RNF14, RNF146, RNF186, RNF19B, RNF34, RNF38, RNF41, RNMT, ROBO3, ROR1, RPA2, RPA3, RPP14, RPRD1A, RPS6KC1, RRM1, RRN3, RRP15, RSBN1, RTEL1, RTN3, RWDD2A, S100A14, SACS, SAE1, SARDH, SCAF8, SCAMP1, SCAND1, SCG2, SCMH1, SCNN1B, SCRIB, SDHAF1, SDHB, SDHC, SEC13, SEC23A, SEC23IP, SEC24B, SEH1L, SELENOW, SEMA3G, SEPHS2, SEPSECS, SERINC3, SERPINF1, SERPINF2, SESN3, SETX, SF3A3, SF3B5, SFTPB, SGCA, SGPP1, SH2D3A, SHOC2, SIAH1, SIGLEC7, SIM2, SKAP2, SKIC3, SKP1, SLAIN2, SLBP, SLC1A1, SLC1A7, SLC22A2, SLC22A6, SLC25A11, SLC25A27, SLC25A3, SLC25A32, SLC25A36, SLC25A46, SLC26A3, SLC2A13, SLC2A4RG, SLC34A1, SLC35B1, SLC39A6, SLC39A8, SLC44A5, SLC4A8, SLC6A15, SLC6A2, SLC7A5, SLK, SMAD2, SMAD6, SMAP1, SMARCA2, SMIM7, SMO, SMTN, SMYD3, SNAI1, SNAP25, SNAPC3, SNCA, SNED1, SNRPB, SNUPN, SNW1, SNX10, SNX17, SNX2, SNX4, SOCS5, SOD1, SORBS3, SOX13, SOX17, SP140, SPAG11A, SPAG11B, SPATA7, SPG21, SPINK5, SPINT2, SPIRE1, SPN, SPRED1, SPTBN1, SPTLC1, SQLE, SRCAP, SRD5A1, SRP72, SRPK2, SRRM2, SRSF10, SRSF3, SRSF7, SS18L2, SSBP2, SSH3, SSR2, SST, SSX2IP, ST3GAL4, ST3GAL5, ST6GALNAC2, ST6GALNAC5, STAG3, STAU2, STIP1, STMN1, STOML2, STX4, STXBP5, STYK1, STYXL1, SUCLG1, SULT1B1, SULT1C2, SULT2A1, SUPT16H, SUPT4H1, SUSD4, SYCP1, SYDE1, SYMPK, SYN2, SYNJ1, SYNPO, TAB1, TACR1, TACSTD2, TAF7, TAF9, TAGLN3, TAS2R9, TASP1, TBC1D9, TBCB, TBCC, TBL1XR1, TBX1, TBX2, TBX21, TBX5, TCAIM, TCERG1, TCF3, TCF7, TCHH, TCIRG1, TENT5C, TES, TFAP2A, TFEB, TFPI2, TGFBR2, TGIF2, THAP10, TIA1, TIAM1, TIE1, TIMELESS, TIMM10, TIMM10B, TIMM17A, TLK2, TM2D1, TM6SF1, TMCO1, TMED2, TMED3, TMED5, TMEM135, TMEM14A, TMEM160, TMEM161B, TMEM177, TMEM208, TMEM230, TMEM258, TMEM267, TMEM41B, TMEM63A, TMEM70, TMEM74, TMEM87B, TMEM9B, TMPRSS4, TMSB10, TNFAIP2, TNFRSF10B, TNFRSF11B, TNFRSF18, TNFRSF21, TNFRSF25, TNFSF11, TNFSF15, TNIP2, TNK1, TNKS, TNS1, TOMM20, TOMM22, TOMM70, TOP2A, TOP2B, TOPBP1, TOR1A, TOX3, TOX4, TP53, TP63, TPD52, TPI1, TPPP2, TPSAB1, TPSB2, TRA2B, TRADD, TRAPPC3, TRAPPC4, TRHDE, TRIB2, TRIM15, TRIM2, TRIM23, TRIM32, TRIM37, TRIM62, TRIOBP, TRMT112, TROAP, TRPC1, TRPV3, TRUB1, TSKU, TSN, TSNAX, TSPYL4, TTBK1, TTC19, TTC22, TTC33, TTLL5, TTPAL, TUBA1A, TUBA1B, TUBA1C, TUBB, TUBB2A, TUBB3, TUBG1, TUBG2, TUBGCP3, TUSC2, TUSC3, TXNIP, TXNRD1, UACA, UBA5, UBALD1, UBE2D4, UBE2I, UBE2K, UBE2L3, UBE2M, UBE2N, UBE2S, UBE4B, UBL3, UBXN2B, UBXN4, UCHL1, UCHL5, UFD1, UFM1, UHMK1, ULK2, UNC80, UNC93A, UPK1B, UQCRFS1, USF2, USH1C, USP10, USP14, USP15, USP25, USP32, USP46, USP7, UTP18, VAMP4, VAPA, VAT1, VDAC1, VIPR2, VNN2, VPS28, VSNL1, VWA1, VXN, WAPL, WARS1, WBP4, WDFY1, WDFY3, WDR26, WDR48, WFDC6, WHRN, WIZ, WNT6, WTAP, WTIP, XPNPEP1, XRCC5, XRCC6, YAF2, YIPF5, YPEL5, YTHDC2, YWHAH, YWHAZ, ZBP1, ZBTB40, ZBTB47, ZBTB7B, ZC3H10, ZCCHC24, ZCCHC3, ZDHHC13, ZDHHC17, ZDHHC21, ZDHHC4, ZFAND1, ZFAND5, ZFP28, ZFR, ZMAT3, ZMIZ2, ZMYM4, ZMYND11, ZNF3, ZNF43, ZNF446, ZNF500, ZNF541, ZNF609, ZNF639, ZNF692, ZNF706, ZNF710, ZNF77, ZNHIT3, ZNRD2, ZSWIM8

Column: Table3.XLSX-Dorsolateral_Prefrontal_Cortex-Ensembl
Genes (154): ABCA12, ACTG1, ACVR1B, ADGRF5, ADH1B, ALB, ALOX12, AP1S1, APEX1, ARHGAP25, ASIC1, ATP2C1, ATP5IF1, ATP7B, BAZ2A, BCAM, BDKRB2, BMP4, BTG4, C1orf116, CALD1, CAMSAP1, CCN3, CCN4, CCNG2, CDC14A, CDC25C, CEACAM1, CENPS-CORT, CFHR2, CFTR, CHMP2B, CLEC2B, CLIC4, COL4A3, CORT, CSPG5, CTDSPL, CTNND2, CTTN, CXCR4, CYP4A11, CYP4A22, DEGS1, DNAJB1, DPYSL4, EMCN, EMP1, EMP3, EPAS1, FGFR1, FOXF2, GADD45B, GM2A, GNAL, GNAZ, GSE1, GSTA4, GUCY2C, HAPLN1, HMGN4, HMOX1, HNRNPA0, HSPA6, HSPB1, ICAM2, IFI27, IL1R2, ILF3, IMPA2, ITCH, IVNS1ABP, JMJD6, KDM2A, KIF2C, KIR2DL4, KLHL21, KRT14, LPIN1, MAGEF1, MATN3, MCL1, MKNK2, MLLT11, MR1, MS4A2, MTMR4, MYL6B, MYO7A, NCOA3, NME8, NUDT18, NUP98, OR1E1, PAFAH2, PAIP1, PASK, PAX2, PAX8, PDLIM5, PDZK1, PI15, PLOD1, PLPPR3, PON3, PPP2R1B, PRKCH, PSPN, PTPN20, PUS3, R3HCC1, RAC2, RALGPS1, RBFOX2, RBMS1, RFC5, RFPL2, RFPL3, RIMS2, SEC61G, SELP, SESN3, SET, SFN, SLC25A21, SMARCA4, SPR, SPRR1B, SRGN, STC2, STOM, TCN2, TEAD4, TENT5A, TH, TM4SF4, TNFRSF25, TOX3, TPD52L1, TPP1, TSPYL5, TUBA1A, TUBA1B, TUBA1C, TUBB2A, TULP2, TWIST1, UPF3A, USP7, VIL1, VNN2, WSB1, WWTR1, ZKSCAN8

Column: Table3.XLSX-Dorsolateral_Prefrontal_Cortex-Symbol
Genes (152): ABCA12, ACTG1, ACVR1B, ADGRF5, ADH1B, ALB, ALOX12, AP1S1, APEX1, ARHGAP25, ASIC1, ATP2C1, ATP5IF1, ATP7B, BAZ2A, BCAM, BDKRB2, BMP4, BTG4, C1orf116, CALD1, CAMSAP1, CCN4, CCNG2, CDC14A, CDC25C, CEACAM1, CENPS-CORT, CFHR2, CFTR, CHMP2B, CLEC2B, CLIC4, COL4A3, CORT, CSPG5, CTDSPL, CTNND2, CTTN, CXCR4, CYP4A11, CYP4A22, DEGS1, DNAJB1, DPYSL4, EMCN, EMP1, EMP3, EPAS1, FGFR1, FOXF2, GADD45B, GM2A, GNAL, GNAZ, GSE1, GSTA4, GUCY2C, HAPLN1, HMGN4, HMOX1, HNRNPA0, HSPA6, HSPB1, ICAM2, IFI27, IL1R2, ILF3, IMPA2, ITCH, IVNS1ABP, JMJD6, KDM2A, KIF2C, KIR2DL4, KLHL21, KRT14, LPIN1, MAGEF1, MATN3, MCL1, MKNK2, MLLT11, MR1, MS4A2, MTMR4, MYL6B, MYO7A, NCOA3, NME8, NUDT18, NUP98, OR1E1, PAFAH2, PAIP1, PASK, PAX2, PAX8, PDLIM5, PDZK1, PI15, PLOD1, PON3, PPP2R1B, PRKCH, PSPN, PTPN20, PUS3, R3HCC1, RAC2, RALGPS1, RBFOX2, RBMS1, RFC5, RFPL2, RFPL3, RIMS2, SEC61G, SELP, SESN3, SET, SFN, SLC25A21, SMARCA4, SPR, SPRR1B, SRGN, STC2, STOM, TCN2, TEAD4, TENT5A, TH, TM4SF4, TNFRSF25, TOX3, TPD52L1, TPP1, TSPYL5, TUBA1A, TUBA1B, TUBA1C, TUBB2A, TULP2, TWIST1, UPF3A, USP7, VIL1, VNN2, WSB1, WWTR1, ZKSCAN8

Column: Table3.XLSX-Hippocampus-Ensembl
Genes (162): A2M, ABCB1, ABCG2, ABL1, ADGRF5, ADGRL4, ADRA1D, ANXA3, ARHGAP29, ATF2, ATL3, BAZ1A, BBS9, C3orf62, C4orf50, CASP6, CAV1, CAV2, CD163, CD34, CD55, CDK2AP2, CELF5, CFI, CHP1, CLEC2B, CREM, CSPG4, CTBP2, CYYR1, DCN, DRAM1, DSE, ECI2, EEF1D, EGFLAM, EHD2, EIF5B, EMCN, EMP2, ENPP6, EPB41L3, FABP3, FAM107A, FBXW11, FLT1, GABARAPL1, GAP43, GBP2, GIMAP6, GIMAP7, GJA4, GNAS, GNG11, GNG3, GPNMB, GPR4, GUCY1B1, H1-2, HADHA, HINT1, HLA-B, HLA-F, HLA-G, HMCN1, ICAM2, IFI27, IFITM1, IFITM2, IFITM3, IGF1, IL10RB, IL6R, ITGB5, ITSN2, JMJD6, KCNAB1, KCNH3, KCNT1, KDM1A, LAMC1, LGALS3, LRP10, LYZ, MAP1B, MARVELD2, MATCAP1, MECR, MGST2, MMRN2, MYL12A, NDRG3, NEFH, NEFL, NEFM, NNAT, NPY, NQO1, NRXN1, NSG1, NT5DC3, OPRL1, OXCT1, PAFAH1B1, PAPSS2, PCMT1, PDLIM1, PDLIM5, PECAM1, PHLDA2, PIK3R3, PLAT, PLIN3, PLPPR5, PODXL, POP5, PPP1R3B, PPP2R1A, PREPL, PRKAG2, PRKAR1A, PSMB9, RAB13, RBFOX3, RBPMS2, REEP3, RFK, S100A8, SDF2L1, SERINC3, SERPINB1, SERTAD2, SLC16A1, SLC2A1, SLC5A6, SNAP25, SOAT1, SP110, SST, ST6GALNAC3, STK10, STMN2, SUCLG2, SYT1, SYT16, TFPI, TFRC, TIE1, TMEM130, TNFSF10, TRIM5, TTC7B, TUBA1A, TUBA1B, TVP23A, UBE2D4, UCHL1, UNC80, VSNL1, VWF, YWHAZ, ZNF417

Column: Table3.XLSX-Hippocampus-Symbol
Genes (160): A2M, ABCB1, ABCG2, ABL1, ADGRF5, ADGRL4, ADRA1D, ANXA3, ARHGAP29, ATF2, ATL3, BAZ1A, BBS9, C3orf62, C4orf50, CASP6, CAV1, CAV2, CD163, CD34, CD55, CDK2AP2, CELF5, CFI, CHP1, CLEC2B, CREM, CSPG4, CTBP2, CYYR1, DCN, DRAM1, DSE, ECI2, EEF1D, EGFLAM, EHD2, EIF5B, EMCN, EMP2, ENPP6, EPB41L3, FABP3, FAM107A, FBXW11, FLT1, GABARAPL1, GAP43, GBP2, GIMAP6, GIMAP7, GJA4, GNAS, GNG11, GNG3, GPNMB, GPR4, GUCY1B1, H1-2, HADHA, HINT1, HLA-B, HLA-F, HLA-G, HMCN1, ICAM2, IFI27, IFITM1, IFITM2, IFITM3, IGF1, IL10RB, IL6R, ITGB5, ITSN2, JMJD6, KCNAB1, KCNH3, KCNT1, KDM1A, LAMC1, LGALS3, LRP10, LYZ, MAP1B, MARVELD2, MATCAP1, MECR, MGST2, MMRN2, MYL12A, NDRG3, NEFH, NEFL, NEFM, NNAT, NPY, NQO1, NRXN1, NT5DC3, OPRL1, OXCT1, PAFAH1B1, PAPSS2, PCMT1, PDLIM1, PDLIM5, PECAM1, PHLDA2, PIK3R3, PLAT, PLIN3, PODXL, POP5, PPP1R3B, PPP2R1A, PREPL, PRKAG2, PRKAR1A, PSMB9, RAB13, RBFOX3, RBPMS2, REEP3, RFK, S100A8, SDF2L1, SERINC3, SERPINB1, SERTAD2, SLC16A1, SLC2A1, SLC5A6, SNAP25, SOAT1, SP110, SST, ST6GALNAC3, STK10, STMN2, SUCLG2, SYT1, SYT16, TFPI, TFRC, TIE1, TMEM130, TNFSF10, TRIM5, TTC7B, TUBA1A, TUBA1B, TVP23A, UBE2D4, UCHL1, UNC80, VSNL1, VWF, YWHAZ, ZNF417
